Source: Rummagene, which extracts columns of genes from supplementary tables. Genes are given as human symbols even where the study used another organism, and not in the table's order.

Genes (16): APLF BTNL9 CLEC7A DEFB119 FOXF1 FUT7 HSP90AB1 ICOSLG LGALS9 LOC102724971 MYC OTUD4 PYCARD TLR4 TREM1 TRPM4
Column: Data_Sheet_1.xlsx-S6-Unnamed_240
Caption: = 125 and GSE57495 (n = 63), were utilized as the external validation cohorts (**Supplementary Table S1**)  Click here for additional data file

Genes (16): CLEC4D CXCL1 CYLD DEFB121 FOXC1 G6PD GRB2 MYO18A NBL1 POU2AF1 PUM2 RNF125 SKP1 SUSD4 TNF UNC13D
Column: Data_Sheet_1.xlsx-S6-Unnamed_241
Caption: = 125 and GSE57495 (n = 63), were utilized as the external validation cohorts (**Supplementary Table S1**)  Click here for additional data file

Genes (15): APPL2 ATM DEFB123 EMP2 GABPA GSN ICAM2 LTA PAXIP1 POU2F2 RAET1L RIF1 SFTPA1 SIRT1 TNFRSF1B
Column: Data_Sheet_1.xlsx-S6-Unnamed_242
Caption: = 125 and GSE57495 (n = 63), were utilized as the external validation cohorts (**Supplementary Table S1**)  Click here for additional data file

Genes (15): ACIN1 DEFB124 GSTP1 HEATR9 ICAM3 LYN MOSPD2 NF1 PDE12 PPBP PPP3CB PSPC1 SCRIB SRC TP53BP1
Column: Data_Sheet_1.xlsx-S6-Unnamed_243
Caption: = 125 and GSE57495 (n = 63), were utilized as the external validation cohorts (**Supplementary Table S1**)  Click here for additional data file

Genes (14): CLCF1 CYP19A1 DEFB125 FOXJ1 GAPT LGR4 MSH6 NFE2L2 PPP2R3C PRF1 SH2D1A SYK TRAF2 ZNF683
Column: Data_Sheet_1.xlsx-S6-Unnamed_244
Caption: = 125 and GSE57495 (n = 63), were utilized as the external validation cohorts (**Supplementary Table S1**)  Click here for additional data file

Genes (12): DDX60 DEFB128 FBXO7 FOS GUSB MAP3K7 NFKBIA PRKCD SUSD4 SWAP70 TRAF6 TUBB
Column: Data_Sheet_1.xlsx-S6-Unnamed_245
Caption: = 125 and GSE57495 (n = 63), were utilized as the external validation cohorts (**Supplementary Table S1**)  Click here for additional data file

Genes (15): BTK CD55 FOXO3 GYG1 IL27 ITLN1 LILRA4 NCOR2 NFKBIL1 PKN1 PRKACA RAPGEF1 STOM TNFSF4 TRIM58
Column: Data_Sheet_1.xlsx-S6-Unnamed_246
Caption: = 125 and GSE57495 (n = 63), were utilized as the external validation cohorts (**Supplementary Table S1**)  Click here for additional data file

Genes (14): ARRB2 C1QBP CCR2 DEFB103B DPP7 ERCC1 FPR1 NME1 NPLOC4 PRKCQ SAMHD1 SARM1 STXBP4 ZFPM1
Column: Data_Sheet_1.xlsx-S6-Unnamed_247
Caption: = 125 and GSE57495 (n = 63), were utilized as the external validation cohorts (**Supplementary Table S1**)  Click here for additional data file

Genes (14): ACAA1 DENND1B ERCC6 FPR2 FYN NME2 PRKACB PRKCZ PROS1 SIN3A SMAD7 TAB2 TLR1 TNFRSF4
Column: Data_Sheet_1.xlsx-S6-Unnamed_248
Caption: = 125 and GSE57495 (n = 63), were utilized as the external validation cohorts (**Supplementary Table S1**)  Click here for additional data file

Genes (13): ACE ALAD B2M CD46 GRAMD4 IFI6 NOTCH1 PRKACG PRSS2 RIGI TBX21 TLR2 ZNF385A
Column: Data_Sheet_1.xlsx-S6-Unnamed_249
Caption: = 125 and GSE57495 (n = 63), were utilized as the external validation cohorts (**Supplementary Table S1**)  Click here for additional data file

Genes (15): ANXA1 CCN3 DUSP22 F2 FPR3 HMSD IFNLR1 MICB POLR3B PRSS3 RFTN1 TIPARP TLR3 UNG XRCC6
Column: Data_Sheet_1.xlsx-S6-Unnamed_250
Caption: = 125 and GSE57495 (n = 63), were utilized as the external validation cohorts (**Supplementary Table S1**)  Click here for additional data file

Genes (13): ANXA2 AP1G1 DHRS7B F2RL1 FLOT2 INAVA LY96 MASP1 MCOLN2 MIF NPY5R TLR4 VPREB1
Column: Data_Sheet_1.xlsx-S6-Unnamed_251
Caption: = 125 and GSE57495 (n = 63), were utilized as the external validation cohorts (**Supplementary Table S1**)  Click here for additional data file

Genes (14): AICDA CADM1 CYFIP1 DDT FABP5 HBB KLK7 L3MBTL1 MLH1 NSD2 PAWR PRKCD SERINC5 TLR5
Column: Data_Sheet_1.xlsx-S6-Unnamed_252
Caption: = 125 and GSE57495 (n = 63), were utilized as the external validation cohorts (**Supplementary Table S1**)  Click here for additional data file

Genes (14): ALOX15 ANXA3 DDX1 MMP12 PCBP2 PRKCE PRTN3 PSME4 PTK2B PTPN6 PYGO1 TSPAN6 WNT5A ZNF683
Column: Data_Sheet_1.xlsx-S6-Unnamed_253
Caption: = 125 and GSE57495 (n = 63), were utilized as the external validation cohorts (**Supplementary Table S1**)  Click here for additional data file

Genes (15): AZU1 DHX9 EIF2AK4 FCAR FOXP3 GRB2 IL27 NCKAP1L PLCL2 PRKDC PTPN22 PTPRC TAB3 TNFAIP3 XBP1
Column: Data_Sheet_1.xlsx-S6-Unnamed_254
Caption: = 125 and GSE57495 (n = 63), were utilized as the external validation cohorts (**Supplementary Table S1**)  Click here for additional data file

Genes (14): ABL1 CFD ERBIN FCER1G FLT3LG FZD5 GAS6 HEXB HSP90B1 IFNK MSH2 NCR3 PVR ZBTB7B
Column: Data_Sheet_1.xlsx-S6-Unnamed_255
Caption: = 125 and GSE57495 (n = 63), were utilized as the external validation cohorts (**Supplementary Table S1**)  Click here for additional data file

Genes (14): ADGRE2 COCH CUEDC2 FBXW11 FCER2 FYB1 GAL GATA1 MAP2K6 MYB NECTIN2 PSMB10 SAMHD1 TRAF3
Column: Data_Sheet_1.xlsx-S6-Unnamed_256
Caption: = 125 and GSE57495 (n = 63), were utilized as the external validation cohorts (**Supplementary Table S1**)  Click here for additional data file

Genes (15): ATAD5 CLDN18 CRTAM FCGR1A FYN GATA2 HK3 ICOSLG IGL NPPA PGLYRP4 RAB27A SIN3A TMEM64 TRAF6
Column: Data_Sheet_1.xlsx-S6-Unnamed_257
Caption: = 125 and GSE57495 (n = 63), were utilized as the external validation cohorts (**Supplementary Table S1**)  Click here for additional data file

Genes (15): ALDH3B1 CLEC4C EPPIN GAPDH GATA3 HLA-DMB IGLL1 LGMN MUC5B NR4A3 P2RX7 PDCD1 PUM2 RELB XRCC6
Column: Data_Sheet_1.xlsx-S6-Unnamed_258
Caption: = 125 and GSE57495 (n = 63), were utilized as the external validation cohorts (**Supplementary Table S1**)  Click here for additional data file

Genes (15): BCL3 CLEC4E DHX36 FCGR2A HLA-F IKBKB KLF13 MUC13 NDFIP1 PCBP2 RAPGEF1 SFTPA2 SIRT1 TKFC ZNF683
Column: Data_Sheet_1.xlsx-S6-Unnamed_259
Caption: = 125 and GSE57495 (n = 63), were utilized as the external validation cohorts (**Supplementary Table S1**)  Click here for additional data file

Genes (14): BCL6 CARD11 CLCF1 ENPP3 FCGR2B FOXP3 GCSAM HFE INPP5D NLRP6 PLA2G2D PSMA1 PYDC1 TYRO3
Column: Data_Sheet_1.xlsx-S6-Unnamed_260
Caption: = 125 and GSE57495 (n = 63), were utilized as the external validation cohorts (**Supplementary Table S1**)  Click here for additional data file

Genes (14): ACOD1 ANKRD17 EXOSC3 FCGR3A FOS HLX ITK KAT2A PDPK1 PSMA2 RORA SEMA7A TAB3 ZNF675
Column: Data_Sheet_1.xlsx-S6-Unnamed_261
Caption: = 125 and GSE57495 (n = 63), were utilized as the external validation cohorts (**Supplementary Table S1**)  Click here for additional data file

Genes (16): AGO1 APPL1 COL20A1 DLG1 FCGR3B HMGB1 IFNK JUN KLK5 LILRA4 PF4 PHPT1 RORC TNFSF13 UBA52 ZBTB7B
Column: Data_Sheet_1.xlsx-S6-Unnamed_262
Caption: = 125 and GSE57495 (n = 63), were utilized as the external validation cohorts (**Supplementary Table S1**)  Click here for additional data file

Genes (16): DMBT1 FCN1 FPR1 GFI1 HERC5 HMOX1 KCNN4 LSM14A PRKD2 PTPN6 SCART1 SERPINB9 SLAMF8 TBK1 TNFRSF14 UBB
Column: Data_Sheet_1.xlsx-S6-Unnamed_263
Caption: = 125 and GSE57495 (n = 63), were utilized as the external validation cohorts (**Supplementary Table S1**)  Click here for additional data file

Genes (16): AGER AMBP CEACAM1 FCN2 FOXP1 FPR2 HMOX2 IL18RAP KIR2DL1 MZB1 PIK3R1 PSMA3 PTPN22 UBC UBQLN1 ZP4
Column: Data_Sheet_1.xlsx-S6-Unnamed_264
Caption: = 125 and GSE57495 (n = 63), were utilized as the external validation cohorts (**Supplementary Table S1**)  Click here for additional data file

Genes (16): ADGRG3 APAF1 CCL19 DNASE1 EIF2AK1 GATA3 IL17D IL18R1 IL23A KIT NCR3 NOP53 PSMA4 PTPRC RIGI UBE2D1
Column: Data_Sheet_1.xlsx-S6-Unnamed_265
Caption: = 125 and GSE57495 (n = 63), were utilized as the external validation cohorts (**Supplementary Table S1**)  Click here for additional data file

Genes (16): BCL10 CLEC4E CYRIB DNASE1L3 FER FPR3 HCK HP KRAS PRELID1 PSMA5 RARRES2 SAMHD1 UBASH3A UBE2D2 XCL1
Column: Data_Sheet_1.xlsx-S6-Unnamed_266
Caption: = 125 and GSE57495 (n = 63), were utilized as the external validation cohorts (**Supplementary Table S1**)  Click here for additional data file

Genes (16): BCL2 DAPK2 DNASE2 ENPP3 FBXO9 FES GPC3 IL20RB MYO1G NCKAP1L PSMA6 RAB37 RNF8 SIN3A THEMIS UBE2D3
Column: Data_Sheet_1.xlsx-S6-Unnamed_267
Caption: = 125 and GSE57495 (n = 63), were utilized as the external validation cohorts (**Supplementary Table S1**)  Click here for additional data file

Genes (16): ALDOA APEH CD209 CLEC12B DOCK1 GBP1 IL33 LY96 PDPK1 PSMA7 REG1A SEMA4A TKFC TLR9 TNRC6A UBE2N
Column: Data_Sheet_1.xlsx-S6-Unnamed_268
Caption: = 125 and GSE57495 (n = 63), were utilized as the external validation cohorts (**Supplementary Table S1**)  Click here for additional data file

Genes (15): ANKRD17 CADM1 DPP4 FGR GBP2 GPRC5B HSPA1A NFKBIZ PIK3R4 POLL PSMB1 RC3H2 REG1B RSAD2 UBE2V1
Column: Data_Sheet_1.xlsx-S6-Unnamed_269
Caption: = 125 and GSE57495 (n = 63), were utilized as the external validation cohorts (**Supplementary Table S1**)  Click here for additional data file

Genes (16): ABL1 APPL1 BCL3 CD244 DRD2 ENPP4 EXO1 GCH1 GLI2 HSPA1B LCK PAF1 PSMB2 SLC11A1 STOML2 UFD1
Column: Data_Sheet_1.xlsx-S6-Unnamed_270
Caption: = 125 and GSE57495 (n = 63), were utilized as the external validation cohorts (**Supplementary Table S1**)  Click here for additional data file

Genes (17): CFP DDX21 FAM3A FYB1 GLI3 GPR32 HLA-DPA1 HSPA6 JAG1 LCP2 LSM14A PARP14 PPP1R14B PSMB3 SPN XRCC5 ZBTB1
Column: Data_Sheet_1.xlsx-S6-Unnamed_271
Caption: = 125 and GSE57495 (n = 63), were utilized as the external validation cohorts (**Supplementary Table S1**)  Click here for additional data file

Genes (16): FYN GCNT3 GLO1 HLA-DPB1 HSPA8 IL36RN MAPKAPK3 MUC21 PGC PPARG PSMB4 PTPN22 RNASE3 SBNO2 STAT3 TSC22D3
Column: Data_Sheet_1.xlsx-S6-Unnamed_272
Caption: = 125 and GSE57495 (n = 63), were utilized as the external validation cohorts (**Supplementary Table S1**)  Click here for additional data file

Genes (17): CD22 DHX58 DTX1 GFI1 GPR33 HLA-DQA1 HSP90AA1 KLRK1 LGALS3 OTUD4 PHB1 POLM PSMB5 RNASE6 STAP1 STAT6 XRCC6
Column: Data_Sheet_1.xlsx-S6-Unnamed_273
Caption: = 125 and GSE57495 (n = 63), were utilized as the external validation cohorts (**Supplementary Table S1**)  Click here for additional data file

Genes (16): CD28 CD93 DUSP1 GATA2 GCSAM GNAS HLA-DQA2 HSP90AB1 IL36B LIMK1 NCAPG2 PSMB6 RPL30 SERPINB9 SUPT6H TNIP2
Column: Data_Sheet_1.xlsx-S6-Unnamed_274
Caption: = 125 and GSE57495 (n = 63), were utilized as the external validation cohorts (**Supplementary Table S1**)  Click here for additional data file

Genes (18): ADAM17 DUSP3 GATA3 GP1BA HLA-DQB1 HSPD1 IL20RB IL36A ITM2A LAX1 LYN NLRX1 PSMB7 RAB18 RGCC RPL39 TAB3 TREML4
Column: Data_Sheet_1.xlsx-S6-Unnamed_275
Caption: = 125 and GSE57495 (n = 63), were utilized as the external validation cohorts (**Supplementary Table S1**)  Click here for additional data file

Genes (16): CLEC4E FOXF1 GPR183 HLA-DQB2 ICAM1 IFNL1 IL27RA KLK5 MAP3K7 PHPT1 PSMB8 RNF125 RPS19 SMPDL3B TLR9 TNIP3
Column: Data_Sheet_1.xlsx-S6-Unnamed_276
Caption: = 125 and GSE57495 (n = 63), were utilized as the external validation cohorts (**Supplementary Table S1**)  Click here for additional data file

Genes (16): ALPK1 ANGPT1 ATG5 BTK CLEC4D CRCP ECM1 GBP1 HLA-DRA PAXIP1 PPM1B PRKD2 PSMB9 PYCARD S100A7 SASH3
Column: Data_Sheet_1.xlsx-S6-Unnamed_277
Caption: = 125 and GSE57495 (n = 63), were utilized as the external validation cohorts (**Supplementary Table S1**)  Click here for additional data file

Genes (16): ALDOC APOBEC3C BANK1 CD36 COLEC12 EDN1 GFI1 GPR18 HLA-DRB1 IFNE PSMB10 RNF216 S100A8 TBK1 TFRC TRIM58
Column: Data_Sheet_1.xlsx-S6-Unnamed_278
Caption: = 125 and GSE57495 (n = 63), were utilized as the external validation cohorts (**Supplementary Table S1**)  Click here for additional data file

Genes (18): CD40 CYFIP2 EDN2 FOXJ1 HLA-DRB3 IFNL2 MEF2C NCR3 NLRP2B PSMC1 S100A9 SHLD2 SIGLEC15 STING1 TAPBPL TGFB1 UBQLN1 UNC93B1
Column: Data_Sheet_1.xlsx-S6-Unnamed_279
Caption: = 125 and GSE57495 (n = 63), were utilized as the external validation cohorts (**Supplementary Table S1**)  Click here for additional data file

Genes (18): C1QBP CD40LG DLL1 EDN3 ERP44 FBXW7 FFAR3 HLA-DRB4 IDH1 IFNL3 MAP3K1 NOP53 PSMC2 RC3H2 S100A12 SIGLEC7 SIN3A TLR10
Column: Data_Sheet_1.xlsx-S6-Unnamed_280
Caption: = 125 and GSE57495 (n = 63), were utilized as the external validation cohorts (**Supplementary Table S1**)  Click here for additional data file

Genes (17): AGO3 ATP11C CD74 CFB HCK HLA-DRB5 IFNA1 IFNL1 ITCH LAT MICB PPP3CB PSMC3 SWAP70 TKFC TLR4 TRIM44
Column: Data_Sheet_1.xlsx-S6-Unnamed_281
Caption: = 125 and GSE57495 (n = 63), were utilized as the external validation cohorts (**Supplementary Table S1**)  Click here for additional data file

Genes (17): AGO4 ANKRD17 CASP8 CCL2 FOXP1 HLA-G IFNA2 MKNK2 MNDA MUC19 NCKAP1L NFASC PSMC4 SERPING1 TMEM176A TRIL TRPM4
Column: Data_Sheet_1.xlsx-S6-Unnamed_282
Caption: = 125 and GSE57495 (n = 63), were utilized as the external validation cohorts (**Supplementary Table S1**)  Click here for additional data file

Genes (17): APPL1 C1QA CARD11 CCL13 CFH EFNB1 FFAR2 FLNA GPS2 HMGB1 IFNA4 LGR4 MOG PSMC5 RNF125 SIGLEC9 THOC1
Column: Data_Sheet_1.xlsx-S6-Unnamed_283
Caption: = 125 and GSE57495 (n = 63), were utilized as the external validation cohorts (**Supplementary Table S1**)  Click here for additional data file

Genes (15): C5AR2 CFHR1 CUL1 CXCL6 EFNB2 H4C15 HRAS IFNA5 LSM14A MUC1 PPM1B PSMC6 RFTN1 TMEM176B TNF
Column: Data_Sheet_1.xlsx-S6-Unnamed_284
Caption: = 125 and GSE57495 (n = 63), were utilized as the external validation cohorts (**Supplementary Table S1**)  Click here for additional data file

Genes (16): BIRC2 CFHR2 CXCL11 CYFIP1 EFNB3 GPS2 HAVCR2 IFNA6 MUC2 NPLOC4 OSTM1 PSMD1 PTPN22 SUSD4 TNFAIP3 TNFRSF21
Column: Data_Sheet_1.xlsx-S6-Unnamed_285
Caption: = 125 and GSE57495 (n = 63), were utilized as the external validation cohorts (**Supplementary Table S1**)  Click here for additional data file

Genes (16): AHR BIRC3 C1QB CD209 CXCL5 FAF2 FLVCR1 GAS6 IFNA7 IKBKG MUC3A NCOR2 PRKAR1A PSMD2 RIF1 SMPDL3B
Column: Data_Sheet_1.xlsx-S6-Unnamed_286
Caption: = 125 and GSE57495 (n = 63), were utilized as the external validation cohorts (**Supplementary Table S1**)  Click here for additional data file

Genes (15): APPL2 ATP11B AXL EGR3 GPLD1 HIPK2 HSPA1A IFNA8 MUC4 PIK3R4 PSMD3 SEMG1 STAP1 TNFRSF1B TRIM5
Column: Data_Sheet_1.xlsx-S6-Unnamed_287
Caption: = 125 and GSE57495 (n = 63), were utilized as the external validation cohorts (**Supplementary Table S1**)  Click here for additional data file

Genes (15): BABAM1 C1QC GATA1 HSPA1B IFNA10 IFNL2 MUC5AC NBEAL2 PAG1 PLPP4 PPP3CB PSMD4 SEMG2 STOML2 ZCCHC3
Column: Data_Sheet_1.xlsx-S6-Unnamed_288
Caption: = 125 and GSE57495 (n = 63), were utilized as the external validation cohorts (**Supplementary Table S1**)  Click here for additional data file

Genes (15): C1R CAV1 DDX60 DROSHA GATA2 HLA-DPA1 IFNA13 IFNL3 MUC6 PIANP PLCL2 PSMD5 SELENOS SFTPD XIAP
Column: Data_Sheet_1.xlsx-S6-Unnamed_289
Caption: = 125 and GSE57495 (n = 63), were utilized as the external validation cohorts (**Supplementary Table S1**)  Click here for additional data file

Genes (15): ANO6 ATP11A CD274 GATA3 HLA-DPB1 HSP90AA1 IFNA14 IFNL1 MARCO MUC7 NPLOC4 PGLYRP4 PKN1 ST6GAL1 TP53BP1
Column: Data_Sheet_1.xlsx-S6-Unnamed_290
Caption: = 125 and GSE57495 (n = 63), were utilized as the external validation cohorts (**Supplementary Table S1**)  Click here for additional data file

Genes (14): C1S CLEC4E DNAJC13 EIF2B1 HLA-DQA1 HSP90AB1 IFNA16 MSH6 MYH2 PKN1 PRKDC PSMD7 RIPK1 SPAG11A
Column: Data_Sheet_1.xlsx-S6-Unnamed_291
Caption: = 125 and GSE57495 (n = 63), were utilized as the external validation cohorts (**Supplementary Table S1**)  Click here for additional data file

Genes (16): BLNK C2 ERBIN GBP1 HLA-DQA2 HSPD1 IFNA17 LOC102724971 MUC19 MYO1C NLRC3 PRKCZ PSMD8 RIPK2 SLC11A1 UBR4
Column: Data_Sheet_1.xlsx-S6-Unnamed_292
Caption: = 125 and GSE57495 (n = 63), were utilized as the external validation cohorts (**Supplementary Table S1**)  Click here for additional data file

Genes (14): AIF1 APOB C3 FADD HLA-DQB1 IFNA21 MSTN MYO10 PRKDC PRNP PUM2 RTN4 SLPI TMOD3
Column: Data_Sheet_1.xlsx-S6-Unnamed_293
Caption: = 125 and GSE57495 (n = 63), were utilized as the external validation cohorts (**Supplementary Table S1**)  Click here for additional data file

Genes (14): BPI CCL28 CLEC4D ELANE GFI1 HLA-DQB2 IFNB1 MAPK3 NCAPH2 NCK1 NCSTN PSMD9 RIOK3 TRAF2
Column: Data_Sheet_1.xlsx-S6-Unnamed_294
Caption: = 125 and GSE57495 (n = 63), were utilized as the external validation cohorts (**Supplementary Table S1**)  Click here for additional data file

Genes (14): BCL10 BST1 COTL1 CRTAM CYFIP2 ELF1 HLA-DRA HTRA1 IFNG NFATC1 PSMD10 RAB7B SENP1 TRAF6
Column: Data_Sheet_1.xlsx-S6-Unnamed_295
Caption: = 125 and GSE57495 (n = 63), were utilized as the external validation cohorts (**Supplementary Table S1**)  Click here for additional data file

Genes (14): BST2 BTRC C4A COMMD3 ELF2 HLA-DRB1 ICAM2 ICOS IFNW1 LAT NFATC2 PELI1 PROS1 PSMA1
Column: Data_Sheet_1.xlsx-S6-Unnamed_296
Caption: = 125 and GSE57495 (n = 63), were utilized as the external validation cohorts (**Supplementary Table S1**)  Click here for additional data file

Genes (14): C4B FOLR3 FOXP1 FYB2 HLA-DRB3 ICAM3 IGF2R KLK7 NFATC3 PSMD11 SLAMF8 SNX10 TFE3 TRIM15
Column: Data_Sheet_1.xlsx-S6-Unnamed_297
Caption: = 125 and GSE57495 (n = 63), were utilized as the external validation cohorts (**Supplementary Table S1**)  Click here for additional data file

Genes (13): A2M APP C1QBP C4BPA C5AR2 GPR171 HLA-DRB4 HTRA1 NFKB1 PGLYRP1 PSMB4 PSMD12 STING1
Column: Data_Sheet_1.xlsx-S6-Unnamed_298
Caption: = 125 and GSE57495 (n = 63), were utilized as the external validation cohorts (**Supplementary Table S1**)  Click here for additional data file

Genes (14): APOBEC3F APRT B2M C4BPB CLCF1 DUSP22 HLA-DRB5 IRGM NRAS OTULIN PSMD13 SERPING1 TBX21 TNFRSF21
Column: Data_Sheet_1.xlsx-S6-Unnamed_299
Caption: = 125 and GSE57495 (n = 63), were utilized as the external validation cohorts (**Supplementary Table S1**)  Click here for additional data file

Genes (13): APLF C1QA FPR1 GFUS HMGB1 PAK1 PSME1 RSAD2 SLAMF8 SLC40A1 SLCO4C1 SMPDL3B TWSG1
Column: Data_Sheet_1.xlsx-S6-Unnamed_300
Caption: = 125 and GSE57495 (n = 63), were utilized as the external validation cohorts (**Supplementary Table S1**)  Click here for additional data file

Genes (14): ANGPT1 ANXA1 APCS C5 DUSP22 FPR2 MUC20 PAK2 PGLYRP4 PSME2 RPS6KA5 STK39 TICAM2 TNF
Column: Data_Sheet_1.xlsx-S6-Unnamed_301
Caption: = 125 and GSE57495 (n = 63), were utilized as the external validation cohorts (**Supplementary Table S1**)  Click here for additional data file

Genes (15): ANXA2 C1QB C6 FERRY3 FLCN GLI2 GPR17 HRAS IL2 MFHAS1 PAK3 PELI1 RIGI S100A14 SIGLEC15
Column: Data_Sheet_1.xlsx-S6-Unnamed_302
Caption: = 125 and GSE57495 (n = 63), were utilized as the external validation cohorts (**Supplementary Table S1**)  Click here for additional data file

Genes (14): BIRC2 C1QC GLI3 GRB2 H3-3A HEBP2 IL4 MAPKAPK2 PAWR PGLYRP4 PTGER4 SSC5D TNFSF4 UNC13D
Column: Data_Sheet_1.xlsx-S6-Unnamed_303
Caption: = 125 and GSE57495 (n = 63), were utilized as the external validation cohorts (**Supplementary Table S1**)  Click here for additional data file

Genes (13): BIRC3 C1R CCR2 CD177 CLEC5A GNAS GPAM H3-3B IL4R LOC102724971 PAX5 TIFA TIGIT
Column: Data_Sheet_1.xlsx-S6-Unnamed_304
Caption: = 125 and GSE57495 (n = 63), were utilized as the external validation cohorts (**Supplementary Table S1**)  Click here for additional data file

Genes (11): BPIFB1 C1S C7 CADM1 EP300 GPI HSPA1A IL6 PTAFR PTPN2 TRAT1
Column: Data_Sheet_1.xlsx-S6-Unnamed_305
Caption: = 125 and GSE57495 (n = 63), were utilized as the external validation cohorts (**Supplementary Table S1**)  Click here for additional data file

Genes (12): ALOX5 C2 C8A CD14 CLEC4A CXCR1 EPO GPLD1 HBZ HSPA1B MAVS PTPN6
Column: Data_Sheet_1.xlsx-S6-Unnamed_306
Caption: = 125 and GSE57495 (n = 63), were utilized as the external validation cohorts (**Supplementary Table S1**)  Click here for additional data file

Genes (12): C3 C8B CLEC6A CXCR2 ERBB2 FOXP3 HCLS1 IFIT5 IFNL2 PTPRC WDFY1 XIAP
Column: Data_Sheet_1.xlsx-S6-Unnamed_307
Caption: = 125 and GSE57495 (n = 63), were utilized as the external validation cohorts (**Supplementary Table S1**)  Click here for additional data file

Genes (14): C3AR1 C8G EREG FRK HDAC1 HSP90AA1 IFNL3 IL10 MAVS MUC16 PTPN1 PTPRJ RAPGEF1 SPG21
Column: Data_Sheet_1.xlsx-S6-Unnamed_308
Caption: = 125 and GSE57495 (n = 63), were utilized as the external validation cohorts (**Supplementary Table S1**)  Click here for additional data file

Genes (13): AIM2 AKT1 C4A C9 HSP90AB1 IFNL1 IL12B IL27 NCKAP1L PDE4B PTPN2 PTPN6 PTPRS
Column: Data_Sheet_1.xlsx-S6-Unnamed_309
Caption: = 125 and GSE57495 (n = 63), were utilized as the external validation cohorts (**Supplementary Table S1**)  Click here for additional data file

Genes (13): C4B CACTIN CD36 ERCC6 HHEX HSPD1 IL12RB1 MTOR PDE4D PTPN6 PTPRC TICAM2 UNG
Column: Data_Sheet_1.xlsx-S6-Unnamed_310
Caption: = 125 and GSE57495 (n = 63), were utilized as the external validation cohorts (**Supplementary Table S1**)  Click here for additional data file

Genes (13): APOB C4BPA CCDC88B ESR1 FTH1 HIF1A IL13 NCKIPSD PSMF1 PTPN11 PTPRJ RARA WAS
Column: Data_Sheet_1.xlsx-S6-Unnamed_311
Caption: = 125 and GSE57495 (n = 63), were utilized as the external validation cohorts (**Supplementary Table S1**)  Click here for additional data file

Genes (13): ABL1 C4BPB CLEC4D DPF2 ESRRA HLA-DOA IL13RA2 MUC19 NR1D1 NSD2 PDPK1 PTPRS PVR
Column: Data_Sheet_1.xlsx-S6-Unnamed_312
Caption: = 125 and GSE57495 (n = 63), were utilized as the external validation cohorts (**Supplementary Table S1**)  Click here for additional data file

Genes (12): C5 ETS1 FTL HLA-E IKBKE IL18 NECTIN2 PIGR PVR RAB7B TRIM27 ZP3
Column: Data_Sheet_1.xlsx-S6-Unnamed_313
Caption: = 125 and GSE57495 (n = 63), were utilized as the external validation cohorts (**Supplementary Table S1**)  Click here for additional data file

Genes (14): C5AR1 EVI2B FAM3A FUCA1 FZD5 HLA-G HMSD ICAM2 IGL ILF2 LRRC14 NECTIN2 PIK3CA SELENOK
Column: Data_Sheet_1.xlsx-S6-Unnamed_314
Caption: = 125 and GSE57495 (n = 63), were utilized as the external validation cohorts (**Supplementary Table S1**)  Click here for additional data file

Genes (13): BCL6 DEFA1B F2 FUCA2 HLX ICAM3 IGLL1 IMPDH1 NLRC4 PIK3CB PUM1 RAC2 ULBP3
Column: Data_Sheet_1.xlsx-S6-Unnamed_315
Caption: = 125 and GSE57495 (n = 63), were utilized as the external validation cohorts (**Supplementary Table S1**)  Click here for additional data file

Genes (13): ATAD5 BCR C6 CACTIN F2RL1 FUT7 HMGB1 IKBKB IMPDH2 MATR3 PIK3CD RAP1A STING1
Column: Data_Sheet_1.xlsx-S6-Unnamed_316
Caption: = 125 and GSE57495 (n = 63), were utilized as the external validation cohorts (**Supplementary Table S1**)  Click here for additional data file

Genes (14): CCR2 CFI DBNL F7 FYN HMGB2 IL21 INPP5D IRF4 PIK3R1 PSMD6 RAF1 RPS19 ZC3H12A
Column: Data_Sheet_1.xlsx-S6-Unnamed_317
Caption: = 125 and GSE57495 (n = 63), were utilized as the external validation cohorts (**Supplementary Table S1**)  Click here for additional data file

Genes (14): C7 FANCA IFI16 IFI6 IL21 IRAK1 ITGAL ONECUT1 PIK3R2 PYCARD RARA SERPINB4 TRIL ULBP2
Column: Data_Sheet_1.xlsx-S6-Unnamed_318
Caption: = 125 and GSE57495 (n = 63), were utilized as the external validation cohorts (**Supplementary Table S1**)  Click here for additional data file

Genes (14): ACOD1 CD274 CEACAM1 FANCD2 HOXA3 IRAK2 IRGM ITGAM PJA2 RBP4 RELA UBASH3A ULBP1 XRCC6
Column: Data_Sheet_1.xlsx-S6-Unnamed_319
Caption: = 125 and GSE57495 (n = 63), were utilized as the external validation cohorts (**Supplementary Table S1**)  Click here for additional data file

Genes (13): BCL6 C8A CCL2 GAA HOXA5 IRF1 ITGAV MSH6 NDFIP1 NR1H4 PLCG1 PTK2B RELB
Column: Data_Sheet_1.xlsx-S6-Unnamed_320
Caption: = 125 and GSE57495 (n = 63), were utilized as the external validation cohorts (**Supplementary Table S1**)  Click here for additional data file

Genes (12): APOBEC3G C8B CCL3 ELMOD2 FAM3A FBN1 HOXA7 IRF3 ITGAX PLCG2 STX7 TBX21
Column: Data_Sheet_1.xlsx-S6-Unnamed_321
Caption: = 125 and GSE57495 (n = 63), were utilized as the external validation cohorts (**Supplementary Table S1**)  Click here for additional data file

Genes (13): BCR C8G CCL21 FCER1A GZMM HOXA9 IRF4 ITGB2 LOC102724971 PLD2 RNASEL SERINC5 SLA2
Column: Data_Sheet_1.xlsx-S6-Unnamed_322
Caption: = 125 and GSE57495 (n = 63), were utilized as the external validation cohorts (**Supplementary Table S1**)  Click here for additional data file

Genes (12): ABCE1 ANXA1 C9 CCL25 HOXB3 IRF7 JAK3 LOXL3 MS4A2 PLSCR1 RPS19 ZNF683
Column: Data_Sheet_1.xlsx-S6-Unnamed_323
Caption: = 125 and GSE57495 (n = 63), were utilized as the external validation cohorts (**Supplementary Table S1**)  Click here for additional data file

Genes (13): CFB FCER1G HFE HOXB4 ITGAM JUP NFKBID QPCT RC3H2 RGCC RPS6KA3 VTN XCL1
Column: Data_Sheet_1.xlsx-S6-Unnamed_324
Caption: = 125 and GSE57495 (n = 63), were utilized as the external validation cohorts (**Supplementary Table S1**)  Click here for additional data file

Genes (12): BRI3 CD209 CX3CL1 FCER2 HAVCR2 HOXB7 ITGB2 KARS1 PHPT1 RPS19 SERPINB4 ZP3
Column: Data_Sheet_1.xlsx-S6-Unnamed_325
Caption: = 125 and GSE57495 (n = 63), were utilized as the external validation cohorts (**Supplementary Table S1**)  Click here for additional data file

Genes (15): CEACAM1 COLEC11 FCGR1A GCA GPER1 HLA-A HOXB8 ITK LIME1 PYCARD RPS27A SDC4 TMEM102 TMEM179B TNFSF13
Column: Data_Sheet_1.xlsx-S6-Unnamed_326
Caption: = 125 and GSE57495 (n = 63), were utilized as the external validation cohorts (**Supplementary Table S1**)  Click here for additional data file

Genes (12): APCS CCL19 CXCL12 HLA-B JUN RIPK2 RNF31 S100A1 SVIP TBC1D10C TBK1 TFEB
Column: Data_Sheet_1.xlsx-S6-Unnamed_327
Caption: = 125 and GSE57495 (n = 63), were utilized as the external validation cohorts (**Supplementary Table S1**)  Click here for additional data file

Genes (14): AIRE APPL2 BPIFB2 CD274 CXCL6 FADD FCGR2A GPATCH3 HLA-C KIT KLK5 S100A8 TREML4 USP17L2
Column: Data_Sheet_1.xlsx-S6-Unnamed_328
Caption: = 125 and GSE57495 (n = 63), were utilized as the external validation cohorts (**Supplementary Table S1**)  Click here for additional data file

Genes (13): ARG1 CFHR5 FCGR2B HLA-DQB1 IL18RAP KCNN4 MSH6 PPP3CA PRMT1 S100A9 SEC14L1 TMT1A XCL1
Column: Data_Sheet_1.xlsx-S6-Unnamed_329
Caption: = 125 and GSE57495 (n = 63), were utilized as the external validation cohorts (**Supplementary Table S1**)  Click here for additional data file

Genes (14): ADGRF5 ARMC8 DEFB126 GPATCH3 HES1 HLA-E IL18R1 KIR2DL1 KPNB1 PPP3CB SAMSN1 SERPINB4 TICAM2 UBQLN1
Column: Data_Sheet_1.xlsx-S6-Unnamed_330
Caption: = 125 and GSE57495 (n = 63), were utilized as the external validation cohorts (**Supplementary Table S1**)  Click here for additional data file

Genes (14): BCL10 CAMP CEACAM1 FCGR3A GALNS HLA-F HSPA1A KIT KRT1 NLRP2B NOP53 PPP3R1 SEC14L1 VSIR
Column: Data_Sheet_1.xlsx-S6-Unnamed_331
Caption: = 125 and GSE57495 (n = 63), were utilized as the external validation cohorts (**Supplementary Table S1**)  Click here for additional data file

Genes (13): CCL5 FCN1 FFAR2 HLA-G HSPA1B KLHL6 KRAS NCR3 NOD2 PRKACA RHOA SFRP1 TBX21
Column: Data_Sheet_1.xlsx-S6-Unnamed_332
Caption: = 125 and GSE57495 (n = 63), were utilized as the external validation cohorts (**Supplementary Table S1**)  Click here for additional data file

Genes (14): ANXA1 C6orf120 FCN2 GPATCH3 HFE HMSD HSPA9 NFKBIZ PRKACB RNF8 SAMHD1 SFTPD THEMIS TRIM59
Column: Data_Sheet_1.xlsx-S6-Unnamed_333
Caption: = 125 and GSE57495 (n = 63), were utilized as the external validation cohorts (**Supplementary Table S1**)  Click here for additional data file

Genes (14): CLEC12B FER GPS2 HCK HLX HSPD1 IGL IL33 NHLRC3 PLA2G2F PRKACG SEC14L1 SIN3A STAT1
Column: Data_Sheet_1.xlsx-S6-Unnamed_334
Caption: = 125 and GSE57495 (n = 63), were utilized as the external validation cohorts (**Supplementary Table S1**)  Click here for additional data file

Genes (14): AOC1 CD1A CXCL17 FES GPR32 H3C15 HMGB1 HRNR IGLL1 NCKAP1L NOD2 PRKCB SHH STAT5B
Column: Data_Sheet_1.xlsx-S6-Unnamed_335
Caption: = 125 and GSE57495 (n = 63), were utilized as the external validation cohorts (**Supplementary Table S1**)  Click here for additional data file

Genes (14): APCS CD1B CFH CLEC4D FGA FLG2 GRN IFIH1 IKBKB LBP PRKCD RBM15 STAT6 TKFC
Column: Data_Sheet_1.xlsx-S6-Unnamed_336
Caption: = 125 and GSE57495 (n = 63), were utilized as the external validation cohorts (**Supplementary Table S1**)  Click here for additional data file

Paper: PMC7545319 (part 4 of 10)
